Gene lists read by software from the paper's tables and supplementary files (Rummagene). Names were converted to human gene symbols, whatever the organism studied; row order is not kept.

Genes (6): CCL2 CYP1A1 HMOX1 ICAM1 IL6 NOS2
Column: JFDS-91-0-s001.docx-0-Gapdh

Paper: PMC12785505
